Paper: PMC11347429
Source: Rummagene, which extracts columns of genes from supplementary tables. Genes are given as human symbols even where the study used another organism, and not in the table's order.

Column: fimmu-15-1385362.nxml-Table_3-Gene_symbol
Genes (30): ZNF703 CLEC4F IFI27 ZDHHC19 OTOF ARG1 OLFM4 IL1R2 MAOA HLA-DQB1 SIGLEC1 TSPEAR DEFA3 IL4I1 CD177 SLC4A10 PCOLCE2 HLA-DQA1 TPST1 NRCAM CDKN1C ADAMTS2 NR4A1 CYP4F22 CCL8 NOG RSAD2 ALOX15 MMP8 CCL2
